Paper: PMC7672881
Gene lists read by software from the paper's tables and supplementary files (Rummagene). Names were converted to human gene symbols, whatever the organism studied; row order is not kept.

Column: 12974_2020_Article_1971.nxml--Striatal_cytokines; 12974_2020_Article_1971.nxml--Spinal_cord_cytokines
Caption: Inc., Hercules, CA, USA and measured using Bio-Plex 200 plate-reader (Bio-Rad) (Tables 3 and **4**)  Effects of Tat and morphine on cytokine concentrations in the spinal cord of Tat transgenic mice that are not presented in Figs. 5 and 6pg/mLProinflammatory cytokinesIL-2Tat(+)IL-6IFN-γTNF-αAnti-inflammatory cytokinesIL-5IL-13ChemokinesCCL2CCL3CCL4CCL11
Genes (8): CCL11 CCL2 CCL3 CCL4 IL13 IL2 IL5 IL6
